Source: Rummagene, which extracts columns of genes from supplementary tables. Genes are given as human symbols even where the study used another organism, and not in the table's order.

Genes (79): ACVR1 AGER AKT1 ANGPT1 ANGPT2 APP AQP4 BAX BCL2 BDNF CASP12 CASP2 CASP3 CASP8 CAT CCL2 CD40LG CEBPD CKB CKM CLDN5 CREB1 CRP CYBB EDN1 ENO2 GATA3 GDNF GFAP GLI1 HMGB1 HMOX1 ICAM1 IFNB1 IL10 IL1A IL1B IL6 IRF3 KEAP1 LBP MAP2 MAPK1 MAPK14 MAPK3 MBP MMP9 MPO NCF1 NCF2 NDUFA10 NFE2L2 NFKB1 NGF NQO1 NTRK2 OCLN OLR1 PIDD1 PLA2G7 PRKAA1 PTCH1 PTGS2 RELA S100B SDHA SELP SHH SIRT1 SIRT3 SOD1 TBX21 TJP1 TLR4 TNF TP53 TRAF6 VCAM1 VEGFA
Column: Table1.xlsx-TableS1-Supplementary_Table_1_Targets_of_SAFI_collected_by_literature_mining
Caption: Click here for additional data file

Genes (220): ACO1 ACTA2 ADAM10 AFP AGER AIF1 AKT1 ALB ANGPT1 APP AR ARG1 ATF4 ATF6 ATG12 ATG5 ATG7 ATP2A2 BACE1 BACH1 BAX BBC3 BCL2 BCL2L1 BDNF BECN1 BGLAP BID BNIP3 BNIP3L C3 C5 CA2 CASP1 CASP3 CASP8 CASP9 CAT CCL11 CCL2 CCL3 CCN2 CCND1 CCND3 CCR3 CD1A CD247 CD274 CD36 CD40 CD80 CD86 CDH1 CDK2 CDKN1A CEBPA CHIA CKM CLEC10A COL1A1 CRP CX3CR1 CXCL10 CXCL11 CXCL12 CXCL8 CYBB CYCS DPP4 DUOX2 EDN1 EIF2A EIF2AK3 EIF4G1 EIF6 ESR1 ETS1 F2 FAS FASLG FGFR1 FIS1 FN1 FOS FOXO1 FYN GFAP GJA1 GSK3B HIF1A HMGB1 HMOX1 HSPA4 HSPA5 HSPA9 HSPB1 ICAM1 IDO1 IFNG IGF1 IGFBP3 IKBKB IL10 IL12A IL12B IL13 IL18 IL1A IL1B IL2 IL21 IL4 IL5 IL6 IL7 IRAK1 KDR KEAP1 KITLG KL KLF5 LAMP1 LAMP2 LEP LRP1 LY96 MAP1LC3A MAPK1 MAPK14 MAPK3 MAPK8 MDM2 MERTK MFN2 MGAM MID1 MKI67 MMP2 MMP9 MPO MTOR MYC MYD88 NES NFATC3 NFE2L2 NFKB1 NGF NLRP3 NOS2 NOS3 NOTCH1 NOX4 NQO1 NRF1 OCLN PARP1 PAWR PDCD1 PDGFB PDX1 PFKFB2 PIAS1 PIK3CA PIK3CB PIK3CD PIK3CG PINK1 PLAT PLN PPARG PPARGC1A PRKAA1 PRKAA2 PRKCB PRSS1 PSEN1 PTEN PTGIR PTGS2 PYCARD RELA RHOA ROCK1 RRAGD RUNX2 RYR2 SELE SERPINE1 SIRT1 SMAD3 SMAD7 SNCA SOCS1 SOD1 SPZ1 SQSTM1 SRC SRY STAT1 STAT3 TFAM TGFB1 THBD TIMP2 TJP1 TLR2 TLR4 TNF TP53 TRAF6 TRPC3 TRPC6 TXNIP UCP2 ULK1 VCAM1 VEGFA VIM XDH
Column: Table1.xlsx-TableS2-Unnamed_1
Caption: Click here for additional data file

Genes (1037): A2M ABCA1 ABCA4 ABCB1 ABCC1 ABCC3 ABCC6 ABCC8 ABCD1 ABCD2 ABCG1 ABCG2 ABCG8 ABO ACACA ACCS ACD ACE ACE2 ACHE ACKR3 ACOT4 ACOT7 ACP5 ACSM3 ACSS2 ACTA2 ACTB ACTBL2 ACTG1 ACTG2 ACVRL1 ACYP2 ADAM17 ADAMTS13 ADAMTS3 ADAMTS4 ADAMTS7 ADCYAP1 ADD1 ADIPOQ ADIPOR2 ADM ADRA1A ADRA2A ADRA2B ADRA2C ADRB1 ADRB2 AGBL1 AGER AGR2 AGT AGTR1 AGTR2 AGXT2 AHSA1 AHSG AIM2 AIMP2 AK3 AKAP1 ALB ALDH1A2 ALDH1L1 ALDH2 ALOX12 ALOX15 ALOX5 ALOX5AP ANGPT1 ANGPT2 ANGPTL3 ANGPTL4 ANK1 ANKS1B ANO1 ANPEP ANXA1 AOC2 APLN APLNR APOA1 APOA5 APOB APOC3 APOD APOE APOH APOL1 APOM APP AQP1 AQP4 AQP9 AR ARC ARCN1 AREG ARG1 ARHGEF10 ARHGEF5 ARL6IP6 ARRB2 ARSA ASIC3 ASIC5 ATF3 ATF4 ATF6 ATG7 ATM ATXN2 AVP B2M BARD1 BCL2 BCL2A1 BCL2L13 BCO2 BDNF BECN1 BHMT BIRC5 BNIP3L BRAP BRCA1 BRCA2 BRS3 BSG C10orf143 C11orf96 C1QTNF9 C5 CACNA1A CACNA1C CAD CALM1 CALR CALU CAMKK2 CAPN10 CARD8 CARTPT CASP1 CASP3 CASP7 CASP8 CASZ1 CAT CAV1 CBS CCL11 CCL19 CCL2 CCL23 CCL5 CCR2 CCR5 CCS CD14 CD163 CD28 CD34 CD36 CD40 CD40LG CD69 CD74 CDC42 CDC5L CDH13 CDK5 CDK6 CDKN1A CDKN2A CDKN2B CDKN2C CDKN3 CEACAM1 CELSR1 CELSR2 CEP20 CETP CFH CHD3 CHDH CHI3L1 CHIT1 CHRNA4 CIITA CILP2 CIRBP CKLF CLDN5 CLEC16A CLEC1B COASY COL18A1 COL3A1 COL4A1 COL4A2 COMT COPS5 COX5A COX7A2L COX8A CPB2 CPOX CRHR1 CRK CRLF2 CRMP1 CRP CRTC1 CRYZ CSF2 CSF3 CST3 CTLA4 CTNNB1 CX3CL1 CX3CR1 CXCL1 CXCL12 CXCL16 CXCL2 CXCL8 CXCR4 CXCR6 CYBA CYP11B2 CYP1A1 CYP24A1 CYP2B6 CYP2C19 CYP2C8 CYP2C9 CYP2D6 CYP2E1 CYP2J2 CYP2R1 CYP3A4 CYP3A5 CYP4A11 CYP4F12 CYP4F2 DAB1 DAPK2 DECR1 DEFB1 DEFB104A DEFB104B DEFB4A DEFB4B DENR DHX40 DKK1 DLD DLG2 DLL4 DNER DNM1L DOCK7 DPP4 DUOX1 DUOX2 DUSP14 DVL1 EBI3 ECE1 EDIL3 EDN1 EDN2 EDN3 EDNRA EDNRB EEF1A1 EFNB2 EGLN1 EGR1 EGR2 EGR4 EHMT1 EIF2AK3 ELK1 ELN ENG ENO2 EPAS1 EPHA4 EPHB2 EPHX2 EPO ERCC4 ERMP1 ESR1 ESR2 ETS1 ETV3 EZH2 F11 F12 F13A1 F2 F2R F3 F5 F7 F8 F9 FABP4 FADS1 FADS2 FAF1 FAIM2 FASTK FBLN1 FBN1 FCGR2A FCGR3A FCGR3B FCN1 FFAR4 FGA FGB FGF1 FGF13 FGF2 FGFR1 FGFR4 FGG FHL5 FLAD1 FLG FMO3 FOLH1 FOS FOXE3 FOXF2 FOXO3 FOXP3 FUNDC2 G6PD GABPA GAL GALNT2 GAP43 GATA1 GATA3 GCG GCH1 GCKR GCLC GDF15 GEM GFAP GGCX GHRH GJA1 GJA4 GLA GLI2 GLP1R GNAS GNB3 GNE GNLY GORASP1 GOT2 GP6 GPER1 GPI GPR37 GPR42 GPR65 GPT GPX1 GPX3 GRAP2 GRIA2 GRIK2 GRIN1 GRIN2A GRIN2B GRIN2C GRINA GRM1 GRM2 GRN GSK3B GSTM1 GSTO1 GSTT1 GTPBP1 HABP2 HADHA HAMP HAVCR1 HCRT HDAC2 HDAC4 HDAC6 HDAC9 HDLBP HECTD1 HES1 HFE HGF HIF1A HJV HK2 HLA-B HLA-C HLA-DQB1 HLA-DRB1 HLA-G HMGB1 HMOX1 HNF1A HOMER1 HOMER2 HP HPS4 HPSE HPSE2 HSPA12A HSPA12B HSPA1A HSPA1B HSPA4 HSPB1 HSPB2 HSPB3 HSPG2 HTR1A HTR2A HTRA2 ICAM1 ID2 IFIT3 IFNB1 IFNG IGF1 IGF1R IGFBP3 IKBKB IL10 IL10RA IL10RB IL13 IL15 IL16 IL17A IL17B IL17RC IL18 IL18R1 IL18RAP IL1A IL1B IL1RN IL2 IL20 IL21 IL33 IL33R IL37 IL4 IL4R IL5 IL6 IL6R IL7R IL9 ILF3 IMPA2 IMPACT INSRR IRAK1 IRAK4 IRF4 IRF9 IRS1 ITGA2 ITGA2B ITGB2 ITGB3 ITM2B ITSN1 JAK2 JAK3 JUN JUNB KALRN KCNIP4 KCNJ13 KCNK1 KCNK17 KCNK3 KCNQ1 KDM2B KDR KIF16B KIF26B KIR2DS1 KIR2DS2 KIR3DL1 KIR3DL2 KL KLF11 KLF2 KLK1 KNG1 KRT18 LAD1 LAMA5 LAMC2 LAMP2 LCN2 LCP1 LDLR LEP LEPR LGALS1 LGALS2 LGALS3 LGALS9 LIF LIG4 LILRB1 LIMK1 LLGL2 LOX LOXL1 LPA LPAR2 LPL LRCH1 LRG1 LRP1 LRP6 LRRC8A LTA LTA4H LTC4S MADD MAFB MAGEB5 MANF MAP2K4 MAP3K5 MAP9 MAPK1 MAPK14 MAPK3 MAPK8 MAPK8IP2 MAPT MARCHF1 MARCHF7 MARCKSL1 MASP1 MASP2 MAT2A MBL2 MCF2L2 MCU MDK MDM2 METTL18 MFAP5 MGLL MIF MINDY4 MIP MLC1 MLKL MLXIPL MMAB MMD MMP1 MMP10 MMP12 MMP2 MMP26 MMP3 MMP7 MMP8 MMP9 MMRN1 MMUT MOAP1 MOG MOK MPO MRAS MRC1 MRS2 MS4A4A MSC MSR1 MT-CO1 MT-CO2 MT-CYB MTAP MTHFR MTOR MTR MTRR MUC16 MUL1 MUSK MVK MYH11 MYLK MZB1 NAA25 NAAA NAALADL2 NAMPT NANS NBEAL1 NCS1 NDRG2 NDRG3 NDUFC2 NEFL NEIL1 NES NEUROG2 NFE2L2 NFKB1 NGB NGF NGFR NINJ2 NKX2-5 NLN NLRC4 NLRP3 NMNAT1 NNMT NOG NOP53 NOS1 NOS2 NOS3 NOTCH1 NOTCH3 NOX4 NPAS4 NPC1 NPPA NPPB NPR3 NPY NQO1 NR1H3 NR1I2 NR3C1 NR3C2 NR4A1 NR4A3 NRG1 NTF3 NTF4 NTN1 NTN4 NTNG1 NTNG2 NUBP1 OCLN OGG1 OLR1 OPRK1 OPRM1 ORAI1 OTULIN P2RX4 P2RX7 P2RY1 P2RY12 P2RY2 PADI4 PAEP PANX1 PAPPA PARK7 PARP1 PATJ PC PCDH7 PCSK1 PCSK9 PCYT1A PDE11A PDE3A PDE4A PDE4D PDE4DIP PDE5A PDGFD PDGFRB PDIA5 PDXP PEAR1 PECAM1 PIAS1 PIK3CA PIK3CB PIK3CD PIK3CG PIK3R1 PIN1 PINK1 PITX2 PKM PLA2G15 PLA2G1B PLA2G2A PLA2G6 PLA2G7 PLAA PLAT PLAU PLG PLIN1 PLK2 PLP1 PLPP3 PLVAP PMF1 PMF1-BGLAP PNN POLDIP2 PON1 PON2 POR POTEM POU2F1 POU2F3 PPARA PPARD PPARG PPBP PPIA PPID PPIF PPIG PRDX5 PRH1 PRH2 PRKAR1A PRKCA PRKCD PRKCH PRKD1 PRKG1 PROC PROCR PROK2 PROS1 PRPF8 PRX PSMA6 PSMB9 PSRC1 PTEN PTGDR PTGER2 PTGES PTGIR PTGIS PTGS1 PTGS2 PTHLH PTMA PTPRD PTPRG PTX3 QRICH2 QTRT1 RAC1 RAPSN RARRES2 RASIP1 RBM45 RBP4 RCOR1 REEP5 RELA REM1 REN RENBP RETN RGS7 RIPK1 RIPK3 RMDN1 RMDN2 RMDN3 RNASE3 RNF130 RNF146 RNF19A RNF213 RNLS RNPS1 ROCK2 ROPN1 RPS20 RPSA RTEL1 RTN1 RTN4 RTN4R RUNX1 RUVBL2 S100A11 S100A9 S100B SAA1 SAA2 SDC1 SELE SELENOS SELL SELP SELPLG SEMA3E SEMA6A SERPINA3 SERPINA5 SERPINA9 SERPINB2 SERPINC1 SERPINE1 SERPINE2 SERPINF1 SERPINF2 SERPING1 SERPINI1 SETD2 SGK1 SH2B3 SHC1 SHH SHMT1 SIGMAR1 SIRT1 SIRT2 SIRT3 SIRT6 SLC12A2 SLC12A3 SLC17A3 SLC17A5 SLC19A1 SLC1A2 SLC20A2 SLC23A2 SLC25A1 SLC26A11 SLC2A10 SLC33A1 SLC44A2 SLC5A2 SLC6A11 SLC6A13 SLC6A4 SLC9A1 SLCO1A2 SLCO1B1 SMAD3 SMARCA4 SMN1 SMN2 SMUG1 SMURF2 SNCA SNCAIP SNRNP70 SOCS1 SOD2 SOD3 SON SORBS1 SORT1 SOX2 SPECC1 SPHK2 SPIDR SPP1 SPTBN5 SQSTM1 SREBF2 SRF SRR SRXN1 SST SSTR4 STAR STAT3 STAT4 STAT5A STAT5B STC1 STIM1 STIP1 STK26 STK39 SULT1E1 SYBU SYK SYT1 TAC1 TAF8 TAOK1 TBC1D9 TBXAS1 TCN2 TEK TERT TFDP1 TFPI TFPI2 TGFA TGFB1 TGFB2 TGFB3 TGFBR1 TGFBR2 TGM2 THBD THBS1 TIMD4 TIMP1 TIMP2 TIPE2 TLR2 TLR3 TLR4 TLR5 TLR7 TLR8 TM7SF2 TMEM132A TNF TNFAIP3 TNFRSF11A TNFRSF11B TNFRSF12A TNFRSF1A TNFRSF9 TNFSF10 TNFSF11 TNFSF12 TNFSF12-TNFSF13 TNFSF14 TNFSF4 TNKS TNNI3 TOMM7 TP53 TP63 TRAF3 TRAF3IP2 TRAF6 TREM2 TREX1 TRH TRIB1 TRIM9 TRPC6 TRPM2 TRPM6 TRPM7 TRPS1 TRPV1 TRPV4 TSLIG3A TSLP TSPAN10 TSPAN15 TSPAN31 TSPAN33 TSPO TSPYL6 TTC7B TTR TUG1 TXN UBE2L3 UBQLN1 UBR3 UCHL1 UCP2 UGCG UGT1A1 UGT2B4 ULK1 UMOD USF1 USP14 UTRN VASH1 VASP VCAM1 VDR VEGFA VEGFB VEGFD VIP VKORC1 VPS35 VPS51 VSIG4 VSNL1 VTN VWF WLS WNK1 WNK3 WRN XBP1 XKR6 XPR1 XRCC1 XYLB ZC3H12A ZC3HC1 ZEB1 ZFHX3 ZFYVE9 ZGLP1 ZNF208
Column: Table1.xlsx-Table_S3-Supplementary_Table_3_Genes_associated_with_ischemic_stroke_IS_collected_from_DisGeNET_database
Caption: Click here for additional data file

Genes (38): AGER ANGPT1 APP BCL2 BDNF CASP3 CASP8 CAT CCL2 CRP EDN1 GFAP HMGB1 HMOX1 ICAM1 IL10 IL1A IL1B IL6 MAPK1 MAPK14 MAPK3 MMP9 MPO NFE2L2 NFKB1 NGF NQO1 OCLN PTGS2 RELA SIRT1 TLR4 TNF TP53 TRAF6 VCAM1 VEGFA
Column: Table1.xlsx-Table_S4-Supplementary_Table_4_The_common_genes_between_IS-associated_genes_targets_of_SAFI_and_SAFI_components_targets
Caption: Click here for additional data file

Genes (481): ABHD11 ABHD2 ABI3 ABLIM3 ACP2 ACRBP ACSBG1 ACSL3 ACTN1 ACVR1B ACVR2A ADI1 ADORA2A AGPS AHR AIM2 AK9 ALOX12 ALYREF ANK1 ANKRD28 ANKRD9 APBB1IP API5 AQP10 ARG2 ARHGAP10 ARHGAP18 ARHGAP21 ARHGEF12 ARHGEF9 ARL17A ARL5B ATG16L2 ATL1 ATP23 ATP8B4 ATXN1 BAG5 BARD1 BBOF1 BCL2L11 BEND2 BEX3 BHLHA15 BLM BMAL1 BMP6 BNIP3L BRAP BRCC3 BSPRY C19orf33 C1orf174 C1orf198 CA2 CABP5 CALD1 CASP6 CAVIN2 CBR1 CCDC50 CCL20 CCL7 CD164 CD300A CD38 CD55 CDC14B CENPB CETP CFAP161 CHD9 CISD1 CLDN5 CLEC2B CLEC2L CLEC4C CLIC4 CLIP4 CLU CMKLR1 CMTM5 CNOT3 COL13A1 COL6A3 COLGALT1 COLQ COMMD5 CRACD CTDSPL CTSL CTTN CXCL2 CXCL5 CYLD DAB1 DDAH2 DDX3Y DGKG DIPK1B DMTN DNAH12 DNAJC15 DNAJC17 DNM3 DOCK11 DRC9 ECT2 EGF EIF1AY EIF1B EIF4B ELAC1 ELOVL7 ENDOD1 EP300 ERLIN2 ESAM ETFDH ETS2 F13A1 F3 FAM81B FAXDC2 FBXO22 FBXO31 FBXO38 FDXR FHL1 FIRRM FKBP15 FKBP1B FNBP1L FNDC3B FOSL2 FOXO3 FOXRED1 FSCN1 FUS GADD45A GALC GART GAS2L1 GFI1B GGNBP2 GGTA1 GIMAP8 GMPR GNAZ GNG11 GNGT2 GOLGA2 GOSR2 GP1BB GP9 GPATCH11 GPM6B GRAP2 GRB14 GRIN1 GTF2E1 GTF2H2 GUCY1A1 GYPA GYPC H4C11 H4C12 H4C8 HDGFL3 HEATR3 HECTD1 HEMGN HERC5 HERC6 HIBCH HIP1 HIVEP1 HLA-A HLA-DRB1 HLA-DRB3 HLA-DRB4 HMBOX1 HMMR HNRNPA3 HNRNPC HSD17B14 HSPA4 IFI16 IFI35 IFIT5 IFITM2 IFNAR2 IFNGR1 IFT27 IGF2BP2 IGH IGL IL10 INTS6 INTS7 IP6K2 IRAG1 IRF7 IRF9 ISCA1 ISG15 ITGA2B ITGB3 ITGB5 ITIH4 ITPRID2 JAM3 JCHAIN KDELR2 KDM5D KL KLF1 KLHDC4 KMO KRABD4 KYNU LCN2 LEFTY1 LEPR LGALS3BP LGALSL LILRA4 LIM2 LMNA LRRFIP2 LTBP1 LTN1 LY6E LY6G5C LY6G6F LZTFL1 MAF MAMLD1 MAP2K3 MAX MBD1 MBNL1 METTL21A MFAP3L MFN1 MGLL MICA MLH3 MMD MORF4L2 MPL MPP1 MRPL43 MSANTD3 MSRB3 MTHFD2L MTIF2 MTURN MXI1 MYL9 MYLK N4BP2 NADK NAP1L1 NCAM1 NCOA2 NDST1 NDUFA5 NFKBIA NFKBIZ NLRC4 NMUR1 NPTN NR1H3 NRGN NUDT4 NUDT4B NUP58 NUSAP1 OAS1 OAS2 OGDH OMA1 OR2W3 OSR2 PAM PARP12 PARVB PBX1 PCSK6 PCYT1B PDE5A PDGFA PDIA4 PDIA6 PEAR1 PF4 PFKFB2 PGRMC1 PHF23 PHLDA1 PIK3CG PLAAT1 PLAC8 PLOD2 PLPBP PML POFUT4 PPM1A PPP1R15A PPP1R3D PPP2R1B PPP2R5C PRKAR2B PROS1 PRSS1 PRTFDC1 PSME3 PTCRA PTGS1 PTPRN2 PTX3 PUS7L PVALB PXDC1 QNG1 R3HCC1L RAB30 RAB38 RAD50 RAD51B RARS2 RASGEF1B REC8 RFFL RGCC RGS17 RGS2 RHOBTB1 RHOBTB3 RHOU RIGI RMDN1 RNF11 RNF144B RNF213 RPE RPS4Y1 RSU1 RUFY3 RUNX1 RYR1 SAMD9L SAV1 SDC4 SDCCAG8 SDHAF4 SEC14L5 SELP SERPINB2 SERPINB8 SERPINF1 SERTAD3 SESN3 SGK1 SH3BGRL2 SH3D19 SIAH2 SIPA1L1 SIPA1L3 SIRAL1 SLAMF7 SLC22A4 SLC25A37 SLC35D3 SLC38A12 SLC6A4 SLC6A6 SLFN5 SMAD5 SMOX SNAP29 SOD2 SP1 SPARC SPCS3 SPOCD1 SPSB1 SPX SRPRB SRR SSU72 ST8SIA4 STAT2 STK32B STT3A SUCNR1 SYK SYNGR1 SYNJ1 SYTL4 TAL1 TBC1D22A TBXA2R TCAIM TDRP TFPI TGFA TGFB1I1 TIPARP TK2 TLR3 TM6SF1 TMCC2 TMEM107 TMEM200B TMEM40 TMTC4 TNF TNFRSF17 TNFRSF18 TNFSF4 TOR1AIP1 TP53 TP53RK TPM1 TPM3 TRA TRAPPC4 TREML1 TRIM14 TRIM34 TRIM6-TRIM34 TRIM69 TRIP10 TSC22D1 TSLIG3A TSPAN33 TTC7B TUBB1 TUBGCP3 TUT7 TXNDC5 UBA6 UBB UBLCP1 UBTF USP12 USP18 USP30 USP9Y UTRN UTY VASH1 VEPH1 VIM VIRMA VRK2 WASF3 WASHC4 WDR41 WDSUB1 WHAMM WSB1 XRCC4 YBEY YBX3 ZBP1 ZDHHC21 ZEB2 ZFY ZNF385D ZNF415 ZNF57 ZNF669 ZNF674 ZNF677 ZNF710 ZRSR2 ZWILCH
Column: Table1.xlsx-TableS5-Supplementary_Table_5_Differentially_expressed_genes_in_the_GEO_dataset_GSE22255
Caption: Click here for additional data file

Paper: PMC9175744
